Paper: PMC12205312
Gene lists read by software from the paper's tables and supplementary files (Rummagene). Names were converted to human gene symbols, whatever the organism studied; row order is not kept.

Column: mmc1.docx-1-DFFA
Genes (13): FBP1, GP2, JADE3, KLRC1, LCP2, LGALS2, LST1, LXN, MACIR, MMP9, NCALD, NUPR1, PIGR
